Paper: PMC9548996
Gene lists read by software from the paper's tables and supplementary files (Rummagene). Names were converted to human gene symbols, whatever the organism studied; row order is not kept.

Column: Table1.XLSX-cancer_inter-Table_S1_List_of_all_partial_genes_in_Figure_5
Caption: Click here for additional data file
Genes (55): CDKN1A, PHYH, HRC, TLR3, ENTPD5, GNAO1, LSP1, SCG2, FUCA1, CYP27A1, XDH, TGFBI, CTSS, RIPK2, MAOA, ANPEP, RPS6KA5, BDKRB1, PRKAR2B, STAB1, CCND1, CP, CKB, MT2A, FAS, TEAD4, ECI2, ITGB3, CD36, ACO2, CLU, APLP1, CROT, ACOX1, SLIT3, PPP1R3C, CXCL12, CAV1, ECT2, IGF1, CFP, COL7A1, GSN, ABCD2, HDAC9, F5, AKR1C2, MYLK, GCNT2, CCR2, SORBS1, PEX11A, INHBA, HMOX1, CRAT

Column: Table1.XLSX-cancer_inter-Unnamed_1
Caption: Click here for additional data file
Genes (27): STC2, PSMC3IP, NCAPD2, CKS1B, ACAA2, NDST3, CA2, KIF20A, CHST1, CDKN2A, CDKN3, CHST4, CFTR, RDH16, TK1, MYBL2, DDX39A, ACAA1, SLC27A5, GINS1, TACC3, CCNE1, RNASEH2A, INMT, HRG, ACSM3, DTYMK

Column: Table1.XLSX-cancer_inter-Unnamed_2
Caption: Click here for additional data file
Genes (47): PCNA, BUB1B, COL5A2, BGN, P4HA1, TYMS, ADAM12, TOP2A, CCNF, CENPA, NME1, TRAIP, CDK1, APOC1, MCM4, DLGAP5, POLD1, NOP56, BUB1, RAD54L, BRCA2, MCM2, PBK, CDC25A, BMP1, KIF20B, F2R, NUSAP1, CDC7, COL1A1, DKC1, COL3A1, CHEK2, SNRPD1, KIF23, AURKA, PRC1, PAICS, SPAG5, KIF2C, TIMELESS, POLQ, CENPF, EXO1, CENPE, STIL, UBE2S

Column: Table1.XLSX-cancer_inter-Unnamed_4
Caption: Click here for additional data file
Genes (7): TIMP1, NEK2, CHEK1, E2F1, SCG3, UBE2C, RFC3

Column: Table1.XLSX-cancer_inter-Unnamed_5
Caption: Click here for additional data file
Genes (14): CDC45, LIG1, DIAPH3, HMMR, DNMT1, DEPDC1, MCM3, MSH2, MKI67, KPNA2, KIF18B, DSCC1, KIF4A, RAD51AP1
